Gene lists read by software from the paper's tables and supplementary files (Rummagene). Names were converted to human gene symbols, whatever the organism studied; row order is not kept.

Genes (1004): AAAS AAR2 ABCC1 ABCC4 ABCD1 ABCD3 ABCG2 ABHD12 ABHD16A ABLIM1 ACAP2 ACLY ACSL3 ACSL4 ACSL5 ACTG1 ACTL6A ACTL8 ACTN4 ADAM15 ADAR ADPGK ADRM1 AGO2 AGPAT1 AGPAT2 AKT2 ALDH3A2 ALG1 ALG11 ALG3 ALG8 ALYREF AMFR ANAPC7 ANKFY1 ANKRD13A ANO6 AP3D1 API5 APMAP APOO ARCN1 ARFGAP2 ARG1 ARHGAP21 ARHGAP23 ARHGDIA ARHGEF10 ARL6IP5 ASPH ASPHD1 ATF6 ATF6B ATG9A ATL3 ATP13A1 ATP1B1 ATP1B3 ATP2C1 ATP5F1A ATP5F1B ATP5F1C ATP5F1D ATP5IF1 ATP5MC3 ATP5ME ATP5MK ATP5PD ATP5PO ATP6AP1 ATP6AP2 ATP6V1A ATXN1 ATXN10 AUP1 AZGP1 BACE2 BAG2 BAG3 BCAP31 BCLAF1 BNIP3 BRAT1 BRI3BP BSG BZW2 C1QBP C6orf120 CAD CALML3 CALML5 CALR CALU CAMSAP3 CANX CAP1 CAP2 CAPRIN1 CBR1 CBX3 CCAR1 CCDC124 CCDC47 CCDC9B CCT2 CCT3 CCT4 CCT5 CCT6A CCT6B CCT7 CCT8 CD109 CD320 CD81 CD9 CDC73 CDSN CFL1 CHD1 CHD4 CHPT1 CHRDL1 CHRNA5 CHST14 CIRBP CISD2 CKAP4 CKAP5 CLCC1 CLCN7 CLIP1 CLN6 CLNS1A CLPTM1 CLPTM1L CLU CMBL CNBP CNIH4 CNNM3 COA3 COL1A1 COMT COPA COPB1 COPB2 COPE COPG1 COPRS COPZ1 COQ8B COX4I1 COX6C COX7C COXFA4 CPS1 CPSF6 CPT1A CRTAP CSE1L CSRP1 CSTA CT83 CTAG2 CTDNEP1 CTSD CTTN CUTA CYB561 CYB5R3 CYBA CYC1 CYCS CYP51A1 DAD1 DAP3 DCD DDB1 DDOST DDX1 DDX20 DDX41 DDX5 DDX54 DEGS1 DERL1 DERL2 DERL3 DHCR24 DHCR7 DHPS DHRS3 DHRS7 DHX15 DHX36 DHX38 DHX9 DNAAF3 DNAAF5 DNAJA1 DNAJA2 DNAJA3 DNAJB11 DNAJB12 DNAJB14 DNAJB2 DNAJB6 DNAJC10 DNAJC15 DNAJC19 DOCK7 DPP7 DPY19L1 DRG1 DSC1 DSC3 DSG1 DSP DSTN DYM E2F7 EBP ECEL1 EDF1 EEF1B2 EEF1D EEF1G EEF2 EFTUD2 EIF2AK3 EIF2B3 EIF2B5 EIF2S1 EIF3A EIF3B EIF3D EIF3E EIF3F EIF3G EIF3H EIF3I EIF3K EIF3L EIF3M EIF4B EIF4G1 EIF4H ELAVL1 ELOC ELOVL1 ELOVL5 ELP1 EMC1 EMC10 EMC2 EMC3 EMC4 EMC6 EMC7 EMC8 EMD ENO1 EPPK1 EPRS1 ERC1 ERG28 ERGIC1 ERGIC3 ERH ERLEC1 ERLIN1 ERLIN2 ERMP1 ESYT1 EWSR1 EZR FADS1 FADS3 FAF2 FAM8A1 FANCD2 FANCI FAR1 FASN FBXO21 FDFT1 FEN1 FKBP8 FLG FLG2 FLII FLNA FLNB FLVCR1 FMO5 FUS G3BP1 GALNS GALNT1 GALNT2 GANAB GAPDH GART GBF1 GCN1 GDE1 GEMIN4 GEMIN5 GFPT1 GGCX GLMN GNAS GOLT1B GPAA1 GPN3 GPX8 GRAMD1A GSDMA GSTM3 GTF2B GTF2I H4C1 HACD3 HADHA HCFC1 HEATR1 HEATR3 HERPUD1 HERPUD2 HIGD1A HLA-A HLA-C HM13 HMGCR HMGN1 HNRNPA2B1 HNRNPA3 HNRNPC HNRNPD HNRNPDL HNRNPF HNRNPH1 HNRNPH2 HNRNPH3 HNRNPK HNRNPL HNRNPU HNRNPUL1 HRNR HS2ST1 HSD17B10 HSD17B11 HSD17B12 HSDL1 HSP90AA1 HSP90AB1 HSP90B1 HSPA2 HSPA4 HSPA5 HSPA6 HSPA8 HSPA9 HSPB1 HSPD1 HSPH1 HTATSF1 HUWE1 HYCC1 IARS1 IMMT IMPDH2 IPO4 IPO5 IPO7 IPO8 IPO9 IQGAP1 ITGB1 ITPRIP ITPRIPL2 IVNS1ABP JAGN1 JAK1 JKAMP JUP KARS1 KATNAL2 KCNK1 KCTD2 KCTD5 KDSR KHDRBS1 KIAA0930 KIF11 KIF5B KPLCE KPNA2 KPNB1 KPRP KRT1 KRT10 KRT14 KRT16 KRT17 KRT18 KRT2 KRT23 KRT5 KRT6A KRT6B KRT6C KRT7 KRT75 KRT76 KRT77 KRT78 KRT8 KRT9 KRTCAP2 LASP1 LBR LGALS1 LGALS3 LGALS7 LIMCH1 LMAN2 LMNA LMNB1 LMO7 LNPEP LONP1 LPCAT1 LPGAT1 LPP LRCH2 LRPPRC LRRC59 LRRC8D LRRC8E LRRFIP1 LRSAM1 LTN1 LY6K M6PR MAGED2 MAGT1 MAN2A1 MAP3K7 MAP4 MAP7 MAPK6 MAT2A MATR3 MBD3 MBOAT7 MBTPS2 MCM2 MCM3 MCM4 MCM5 MCM6 MCM7 MFN1 MFSD12 MGST1 MIA3 MICAL2 MLEC MLF2 MND1 MOB2 MOGS MORF4L2 MPG MT-CO2 MTA2 MTHFD1L MTMR14 MXD1 MYADM MYCBP MYH9 MYL6 MYO6 NAA25 NACA NAP1L1 NAP1L4 NARS1 NASP NCAPD2 NCAPG NCEH1 NCLN NCSTN NDC1 NDFIP1 NDUFA13 NDUFA9 NDUFB4 NDUFB8 NDUFS3 NDUFS8 NDUFV2 NONO NOTCH2 NPC1 NPLOC4 NPM1 NPR1 NRM NSDHL NT5C2 NTPCR NUCLEOLIN NUDT21 NUP107 NUP133 NUP155 NUP160 NUP205 NUP210 NUP85 NUP93 NUP98 NUS1 OBI1 ODR4 OS9 OSBPL8 OSTC OTUD4 OXA1L P2RX5 P4HA1 P4HB PAF1 PAICS PCNA PCSK9 PDAP1 PDCD6 PDE3A PDGFA PDIA3 PDIA6 PDLIM5 PDLIM7 PEX19 PFKFB2 PFKFB3 PFKFB4 PFKL PFKP PFN1 PGRMC1 PGRMC2 PHB1 PHB2 PHF5A PHGDH PI4KA PIEZO1 PIGK PIGO PIGP PIGS PIGU PIN4 PIP PKM PKP1 PLAUR PLD3 PLEC PLOD1 PLOD3 PLP2 PLPP2 POLDIP3 POLR2G PON2 POR PPFIBP1 PPIA PPIB PPIL3 PPIL4 PPM1A PPM1B PPM1G PPP1CC PPP1R12A PPP1R15B PPP4R3A PRADC1 PRDX1 PRDX2 PRDX4 PRDX6 PRKAR2B PRKDC PRMT1 PRMT5 PRPF31 PRPF6 PRPF8 PRSS21 PRSS56 PSMA1 PSMA2 PSMA3 PSMA4 PSMA5 PSMA6 PSMB1 PSMB2 PSMB3 PSMB4 PSMB5 PSMB6 PSMB7 PSMC1 PSMC2 PSMC3 PSMC4 PSMC5 PSMC6 PSMD1 PSMD10 PSMD11 PSMD12 PSMD13 PSMD14 PSMD2 PSMD3 PSMD4 PSMD5 PSMD6 PSMD7 PSMD8 PSMG1 PTBP1 PTDSS1 PTS PUF60 QPCTL QSOX1 RAB3IL1 RAD21 RAD23B RAN RANBP1 RANBP10 RANBP2 RANBP6 RARS1 RASIP1 RBBP7 RBM10 RBM3 RBM39 RBM5 RBM6 RCC2 RCE1 RCN2 RDH10 RDH11 RER1 RETSAT RFT1 RHBDD1 RIMOC1 RIOK1 RNASEK RNF115 RNF126 RNF149 RNF185 RNF5 RNFT1 ROCK1 ROMO1 RPA1 RPL11 RPL12 RPL18 RPL19 RPL22 RPL23 RPL23A RPL24 RPL30 RPL38 RPL5 RPL7 RPL9 RPLP1 RPN1 RPN2 RPS11 RPS12 RPS15 RPS15A RPS18 RPS2 RPS20 RPS24 RPS27 RPS27L RPS28 RPS3 RPS3A RPS4X RPS5 RPS6 RPS7 RPS8 RPS9 RPSA RTCB RTRAF RUVBL1 RUVBL2 S100A13 S100A4 S100A7 S100A8 S100A9 SAAL1 SARAF SBSN SCAMP3 SCARB1 SCD SCO2 SDF2 SDF2L1 SEC11A SEC13 SEC22B SEC61B SEC61G SEH1L SEL1L SEL1L3 SELENOK SELENOT SERBP1 SERF2 SERINC1 SERPINB12 SERPINH1 SETMAR SF1 SF3A3 SF3B1 SF3B3 SFPQ SFXN3 SGPL1 SIGMAR1 SKA1 SKIC8 SKP1 SLAIN2 SLC10A3 SLC12A9 SLC16A1 SLC16A3 SLC1A3 SLC1A5 SLC25A1 SLC25A10 SLC25A11 SLC25A22 SLC25A3 SLC25A5 SLC27A2 SLC27A4 SLC30A1 SLC30A7 SLC33A1 SLC35B2 SLC35F2 SLC35H1 SLC38A1 SLC38A2 SLC38A5 SLC39A1 SLC39A10 SLC39A14 SLC39A7 SLC3A2 SLC43A3 SLC46A1 SLC49A4 SLC4A2 SLC4A7 SLC5A6 SLC6A6 SLC71A1 SLC71A2 SLC7A5 SLCO4A1 SLIRP SLITRK5 SMC1A SMC2 SMC4 SMCHD1 SNAP29 SNRNP200 SNRNP70 SNRPD1 SNRPD2 SNRPD3 SNRPF SPCS1 SPCS2 SPCS3 SPIN1 SPIN3 SPINDOC SPNS1 SPPL3 SPTBN1 SPTLC1 SPTLC2 SQLE SQSTM1 SREBF1 SRP14 SRPRA SRPRB SRRM2 SRRT SRSF11 SRSF2 SSBP1 SSR1 SSR3 SSR4 SSRP1 ST7 ST7L STAG2 STEAP4 STEEP1 STK38 STK38L STOM STT3A STT3B SUB1 SUPT16H SURF4 SYNCRIP SYPL1 SYPL2 SYVN1 TAB1 TAB2 TAB3 TAF15 TAGLN2 TAP1 TAP2 TAPBP TBC1D15 TBXA2R TCF20 TCP1 TECR TENT5A TES TFRC TGFBR1 TGM1 TGM3 THADA THBS1 THEM6 THRAP3 TIMM17A TIMM17B TIMM50 TJP1 TJP2 TM2D2 TM4SF1 TM9SF4 TMA7 TMBIM6 TMCO1 TMED10 TMED2 TMED3 TMED9 TMEM106C TMEM109 TMEM147 TMEM214 TMEM259 TMEM33 TMEM43 TMEM45A TMEM59 TMEM63A TMEM9 TMOD3 TMPO TMT1A TMUB1 TMUB2 TMX1 TMX2 TMX3 TNN TNPO1 TNPO3 TNRC6B TOLLIP TOM1 TOMM22 TOMM7 TRAFD1 TRANK1 TRAP1 TRIM13 TRIM21 TRIM28 TRIP6 TRMT112 TSLIG1 TSLIG3A TSPAN14 TSPAN4 TSPO TTC28 TTC7A TUBA1A TUBA1B TUBA1C TUBA4A TUBB TUBB3 TUBB6 TUBB8 TUFM TXN TXNDC12 TXNDC15 U2AF2 UBAC2 UBAP2L UBE2G2 UBE2J1 UBR5 UBXN7 UBXN8 UFD1 UGGT1 UGGT2 UQCRQ UROC1 USP15 USP7 UTS2 VANGL1 VARS1 VASP VCP VDAC2 VIM VKORC1 VRK2 VWA8 WAPL WARS1 WDR77 WLS WRNIP1 XPO1 XPO4 XPO5 YBX1 YIF1A YIF1B YIPF3 YLPM1 YWHAE YWHAQ ZC3H13 ZC3H15 ZCCHC2 ZMPSTE24 ZNF706 ZRANB2 ZYX
Column: mmc6.xlsx-Intensity_all-Gene_names
Caption: Data S3, S4, and **S5**  Data S5. Proteomics FLAG Immunoprecipitation (IP) All, Related to Figure 5C

Genes (594): ABCD1 ABHD16A ABLIM1 ACAP2 ACLY ACSL3 ACSL4 ACTG1 ACTL8 ADPGK ADRM1 AGPAT1 AGPAT2 ALDH3A2 ALG11 ALG8 ALYREF AMFR ANKFY1 AP3B1 AP3D1 APMAP APOO ARCN1 ARHGAP21 ARHGAP23 ARHGDIA ARHGEF10 ASPH ASPHD1 ATP13A1 ATP1B1 ATP1B3 ATP5F1A ATP5F1B ATP5F1C ATP5F1D ATP5ME ATP5MK ATP5PD ATP5PO ATP6AP2 ATP6V1A ATRX ATXN10 AUP1 BAG2 BCAP31 BCLAF1 BNIP3 BRAT1 BRI3BP BZW2 C1QBP CAD CALU CAMSAP3 CANX CAP1 CAP2 CBR1 CCAR1 CCDC124 CCT2 CCT3 CCT4 CCT5 CCT6A CCT7 CCT8 CD9 CDO1 CFL1 CIRBP CISD2 CKAP4 CKAP5 CLIP1 CLNS1A CLPTM1 CLPTM1L CMBL CNBP COA3 COL1A1 COMT COPA COPB1 COPB2 COPE COPG1 COPRS COPZ1 COQ8B COX6C COXFA4 CPSF6 CPT1A CRTAP CSE1L CSRP1 CTTN CYB5R3 CYP51A1 DDB1 DDOST DDX1 DDX20 DDX5 DEGS1 DERL1 DHCR24 DHCR7 DHRS7 DHX15 DHX38 DNAAF3 DNAAF5 DNAJA1 DNAJA3 DNAJB11 DNAJB12 DNAJB14 DNAJC15 DOCK7 DPP7 DPY19L1 DRG1 DSG1 DSP DSTN DUSP12 DYM E2F7 EDF1 EEF1B2 EEF1D EEF1G EEF2 EFTUD2 EIF2AK3 EIF2S1 EIF3A EIF3B EIF3D EIF3E EIF3F EIF3G EIF3H EIF3I EIF3K EIF3L EIF3M EIF4B EIF4G1 EIF4H ELOVL1 ELOVL5 EMC1 EMC2 EMC3 EMC7 EMD EPPK1 EPRS1 ERG28 ERGIC1 ERH ERLEC1 ERLIN1 ERLIN2 ESYT1 FADS3 FAF2 FAM8A1 FAR1 FASN FBXO21 FDFT1 FEN1 FLNA FLNB FUS GALNT2 GAPDH GCN1 GEMIN4 GEMIN5 GFPT1 GHDC GLMN GOLT1B GPN3 GPX8 GTF2I H1-4 HACD3 HADHA HAPLN4 HCFC1 HEATR3 HERPUD1 HIGD1A HM13 HNRNPA2B1 HNRNPF HNRNPH1 HNRNPH2 HNRNPK HNRNPU HNRNPUL1 HOOK2 HSD17B12 HSP90AA1 HSP90AB1 HSP90B1 HSPA4 HSPA5 HSPA6 HSPA8 HSPA9 HSPB1 HSPD1 HSPH1 HTATSF1 HUWE1 HYCC1 IMPDH2 IPO4 IPO5 IPO7 IPO8 IPO9 IQGAP1 ITGB1 IVNS1ABP JAK1 JUP KARS1 KATNAL2 KCTD2 KCTD5 KDSR KIAA0930 KIF11 KIF5B KIF6 KPNA2 KPNB1 KPRP KRI1 KRT18 KRT6B LBR LDB1 LGALS1 LGALS3 LMAN2 LMNA LMNB1 LMO7 LPCAT1 LPGAT1 LRPPRC LRRC59 LTN1 MANSC4 MAP3K7 MAP4 MAP7 MAT2A MBOAT7 MCM2 MCM3 MCM5 MCM6 MCM7 MFSD12 MOB2 MOGS MPG MTA2 MXD1 MYH9 MYL6 NACA NAP1L1 NARS1 NCAPD2 NCAPG NCEH1 NDFIP1 NDUFA13 NDUFS2 NDUFS3 NDUFV2 NONO NRM NT5C2 NTPCR NUCLEOLIN NUDT21 NUP107 NUP205 NUP85 NUP93 OBI1 ODR4 OSTC OTUD4 P4HA1 P4HB PAF1 PAICS PCBP1 PCNA PCSK9 PDAP1 PDE3A PDGFA PDIA3 PDIA6 PEX19 PFKFB2 PFKFB3 PFKFB4 PFKL PGRMC2 PHB1 PHB2 PHGDH PI4KA PIN4 PIP PKM PLP2 PLPP2 PON2 PPFIBP1 PPIA PPIB PPIL4 PPM1A PPM1B PPM1G PPP1CB PPP1R12A PPP4R3A PRDX1 PRDX2 PRDX4 PRDX6 PRKDC PRMT1 PRMT5 PRPF31 PRPF8 PRRC2B PRSS56 PSMA1 PSMA2 PSMA3 PSMA4 PSMA5 PSMA6 PSMA7 PSMB1 PSMB2 PSMB3 PSMB4 PSMB5 PSMB6 PSMB7 PSMC1 PSMC2 PSMC3 PSMC4 PSMC5 PSMC6 PSMD1 PSMD11 PSMD12 PSMD13 PSMD14 PSMD2 PSMD3 PSMD4 PSMD6 PSMD8 PSMG1 PTDSS1 PTS PUF60 QPCTL QSOX1 RAN RANBP1 RANBP10 RBBP4 RBBP7 RBM10 RBM3 RBM39 RBM5 RBM6 RCE1 RCN2 RDH11 RELT RER1 RIOK1 RNF185 RNF5 ROCK1 RPA1 RPL11 RPL19 RPL22 RPL23 RPL30 RPL38 RPL9 RPN1 RPN2 RPS12 RPS15A RPS18 RPS2 RPS20 RPS27 RPS27L RPS28 RPS29 RPS3 RPS5 RPS6 RPS7 RPS8 RPS9 RPSA RTCB RUVBL1 RUVBL2 S100A4 SAAL1 SARAF SCD SEC11A SEC13 SEC22B SEC61G SEH1L SEL1L SEL1L3 SELENOK SERBP1 SERF2 SF3B3 SFPQ SIGMAR1 SKA1 SKP1 SLAIN2 SLC16A3 SLC1A5 SLC25A10 SLC25A11 SLC25A22 SLC25A3 SLC25A5 SLC27A2 SLC30A1 SLC35F2 SLC39A1 SLC3A2 SLC43A3 SLC49A4 SLC4A2 SLIRP SLITRK5 SMC2 SMC4 SMCHD1 SNRNP200 SNRNP70 SNRPD1 SNRPD2 SNRPD3 SNRPE SNRPF SPCS2 SPIN1 SPIN3 SPINDOC SRP14 SRPRA SRPRB SRRT SSR3 SSR4 SSRP1 ST7 STAG2 STEAP4 STK38 STK38L STT3A STT3B SUB1 SUPT16H SURF4 SYVN1 TAB1 TAB2 TAB3 TAF15 TAGLN2 TAP1 TAP2 TBC1D15 TBXA2R TCP1 TECR TGFBR1 THEM6 THRAP3 TJP2 TM9SF4 TMBIM6 TMED10 TMEM109 TMEM214 TMEM259 TMEM33 TMEM43 TMEM45A TMOD3 TMPO TMT1A TMUB1 TMUB2 TMX2 TMX3 TNPO1 TNPO3 TNRC6B TOMM22 TOMM7 TRAP1 TRIM21 TRIM28 TRIP6 TRMT112 TSLIG3A TSPO TTC28 TTC7A TUBA1A TUBA1B TUBA1C TUBA4A TUBB TUBB3 TUBB6 TUFM TXNDC12 UBAC2 UBE2J1 UGGT1 UQCRQ UROC1 USP15 USP7 VANGL1 VARS1 VASP VCP VIM VKORC1 VWA8 WAPL WARS1 WDR77 WDR82 WLS XPO1 XPO4 XPO5 YIF1B YIPF3 YLPM1 ZCCHC2 ZRANB2 ZYX
Column: mmc4.xlsx-data-Gene_names
Caption: **Data S3**  Data S3. Proteomics FLAG IP RNF185 MBRL HRD1, Related to Figures 4A and S4A

Genes (832): AAAS AARS2 ABCB7 ABCD3 ABCE1 ABCF1 ABCF2 ABHD16A ACP1 ACSL3 ACSL4 ACYP2 ADAR ADRM1 AGBL5 AK3 AKT3 ALDH9A1 ALG11 ALG3 ANKRD35 APEX1 APEX2 ARAF ARFIP1 ARG1 ARGLU1 ARHGAP4 ARHGEF7 ARL1 ARL6IP4 ARL8B ARPC3 ASS1 ATM ATP1A1 ATP1B3 ATP5F1A ATP5F1C ATP5MK AURKA AZGP1 BAG2 BANF1 BASP1 BCAP31 BRAP BRD9 BTF3 BUB3 BUD31 BYSL BZW2 C11orf98 C19orf33 C19orf53 C1QBP C1orf122 C1orf35 C4orf36 C6orf120 CACTIN CANX CAPRIN1 CAPZA1 CAPZB CARS1 CASP14 CAT CAVIN1 CBS CBX3 CBX5 CC2D1A CCDC124 CCDC7 CCN1 CCNL1 CCT3 CCT4 CCT5 CCT7 CD44 CDC20 CDC42EP1 CDKN2A CDKN2AIP CDSN CEPT1 CFAP20 CFL1 CGGBP1 CHCHD3 CHEK1 CHERP CHMP1A CHORDC1 CHTOP CIRSR CLPTM1 CLPTM1L CLTC CNN2 COA7 COASY COG2 COPA COPE CORO1C CPS1 CPSF6 CPSF7 CPT1A CREBBP CRIPT CRKL CSE1L CSK CSNK1D CSRP1 CSRP2 CSTA CSTB CTNNA1 CTNND1 CTPS1 CTTN CWC15 CWC25 CWF19L2 CYBA DAD1 DAZAP1 DBN1 DCAF13 DCD DDB1 DDOST DDX1 DDX17 DDX21 DDX23 DDX39A DDX41 DDX46 DDX47 DDX5 DDX6 DECR2 DEGS1 DEK DHCR24 DHCR7 DHX15 DHX8 DHX9 DIAPH3 DISC1 DKC1 DMBT1 DNA2 DNAJA1 DNAJA2 DNAJA3 DNAJB12 DNAJB6 DNAJC2 DPM1 DPYSL5 DRG1 DSC1 DSC3 DSG1 DSP DSTN DUT EBNA1BP2 EDF1 EEF2 EFHD2 EFTUD2 EI24 EIF1AD EIF2S3 EIF4B EIF5A EIF5B EIF6 ELAVL1 ELOB ELOC ELOF1 EMC6 EMD ENKD1 ENO1 EPPK1 EPRS1 ERAL1 ERGIC1 ERH ERLIN1 ERLIN2 ESS2 EXOSC4 FABP5 FADS1 FAF2 FAM133B FAM32A FANCI FAR1 FARS2 FARSA FARSB FASN FAU FBXO21 FEN1 FGF2 FHL2 FHL3 FIP1L1 FKBP3 FKBP8 FLNA FLNB FLYWCH2 FMNL1 FN3KRP FRG1 FSAF1 FSCN1 FTSJ3 FUBP3 FUS FYCO1 G3BP2 G6PD GAPDH GART GCLM GCN1 GGCT GIT1 GLCCI1 GMDS GMPS GNAS GNB1L GNL3L GPATCH1 GPC1 GPD2 GPI GPS2 GPX8 GSDMA GSK3B GSR GTF2B GTF2F1 GTF2F2 GTF2H1 H1-2 H1-5 H3-7 H4C1 HDAC6 HDGF HERPUD1 HLTF HMGA1 HMGB1 HMGB2 HMGB3 HMGCR HMGN1 HMGN3 HMGN4 HNRNPA2B1 HNRNPA3 HNRNPAB HNRNPC HNRNPD HNRNPF HNRNPH1 HNRNPK HNRNPL HNRNPM HNRNPR HNRNPU HPRT1 HSD17B10 HSDL2 HSP90AB1 HSPA5 HSPA8 HSPA9 HSPB1 HSPD1 IBA57 IK ILF2 ILF3 ILKAP IMMT IMPDH2 IPO5 IPO7 IPPK IQGAP1 ISOC1 JAK1 JUP KAT2A KATNAL2 KHDRBS1 KHSRP KIAA0930 KIF22 KIF23 KIF2A KIF2C KIF5B KIFC1 KLHDC4 KPLCE KPNA2 KPNB1 KPRP KRT18 KRT6B KYAT3 L2HGDH LAMB3 LANCL1 LANCL2 LCLAT1 LENG8 LGALS1 LGALS7 LIMA1 LMAN2 LMNA LMNB1 LMO7 LONP2 LPGAT1 LRPPRC LRRC40 LRRC47 LRRC59 LSG1 LSM12 LSM14A LUC7L LUC7L2 LUC7L3 MACROH2A1 MANF MAP1B MAP2K3 MAP2K7 MAP4 MAP7 MAPK1 MAPK15 MAPK3 MAT2A MATR3 MBOAT7 MCCC2 MCM3 MCM5 MCM7 MCMBP MCTS1 MDH1 MELK METTL2B METTL6 MFAP1 MGST1 MIF MIOS MISP MKI67 MLKL MORF4L1 MORF4L2 MPG MPP7 MRPL14 MRPL33 MRPL34 MRPL45 MRPL58 MRPS11 MRPS12 MRPS16 MRPS22 MRRF MRTO4 MT-CO2 MT-ND6 MTCH2 MTCL1 MTHFD1 MTRFR MYBBP1A MYH9 MYO1C MYO6 NACA NDC1 NDUFA9 NDUFB10 NEK2 NELFE NFE2L2 NHP2 NIFK NKAP NOB1 NOLC1 NONO NOP2 NOP56 NOP58 NOSIP NPLOC4 NPM1 NPTX1 NSDHL NSUN2 NTHL1 NTPCR NUCKS1 NUCLEOLIN NUDT16L1 NUDT21 NUP155 OPA1 ORAI1 OTP P4HB PALLD PARK7 PARP1 PARS2 PCBP1 PCID2 PCLAF PCMT1 PCNA PCYT1B PDAP1 PDCD2L PDCD6 PDCD6IP PDIA3 PDIA6 PEF1 PELO PES1 PEX11B PFKL PFKM PFKP PHB1 PHB2 PHF6 PHGDH PICALM PKM PKN3 PKP2 PKP3 PLCB2 PLEC PLK1 PLS3 POLD3 POLDIP3 POLR1D POLR1F POLR3K PPIA PPIB PPIG PPIL2 PPIL4 PPME1 PPP1CB PPP1R18 PPP2R2A PQBP1 PRC1 PRDX1 PRDX2 PRIM2 PRKAR1A PRKDC PRMT5 PRPF19 PRPF38A PRPF38B PRPF40A PRSS21 PRSS3 PRSS56 PSIP1 PSMA1 PSMB2 PSME1 PSME2 PSME3 PTBP1 PTGES3 PUF60 PUM1 PXDN QPCTL RAB14 RACGAP1 RACK1 RALY RAN RAPGEF6 RARS1 RBIS RBM14 RBM17 RBM19 RBM22 RBM25 RBM26 RBM27 RBM39 RBM8A RCC1 RCC2 RDH11 RFC3 RIOK1 RNF170 RNF185 RNF5 RNMT RNPS1 RO60 RP9 RPA1 RPA2 RPA3 RPL10A RPL11 RPL12 RPL13 RPL14 RPL15 RPL18 RPL18A RPL19 RPL21 RPL22 RPL22L1 RPL23 RPL23A RPL24 RPL27 RPL27A RPL28 RPL29 RPL3 RPL30 RPL31 RPL32 RPL34 RPL35 RPL36 RPL37A RPL38 RPL4 RPL6 RPL7 RPL7A RPL9 RPLP2 RPN1 RPN2 RPP30 RPS11 RPS13 RPS14 RPS15A RPS16 RPS17 RPS18 RPS19 RPS19BP1 RPS2 RPS20 RPS21 RPS23 RPS24 RPS25 RPS27 RPS27L RPS28 RPS29 RPS3 RPS3A RPS5 RPS6 RPS7 RPS8 RPSA RRBP1 RRM1 RRP1 RRS1 RSL1D1 RSRC1 RSRC2 RTCB RTF2 RTRAF S100A10 S100A16 S100A4 S100A6 S100A9 SAP30BP SART1 SBSN SCD SCRN3 SDC1 SDC4 SDF2L1 SDHB SEC11A SEC22B SEC23B SEC24B SEC24C SEC61A1 SEC61B SELENOS SERBP1 SERF2 SERPINB1 SERPINB6 SERPINH1 SF1 SF3A1 SF3B2 SF3B3 SF3B6 SFPQ SFSWAP SFXN3 SH2D4A SHC1 SIL1 SIRT5 SLC16A1 SLC16A3 SLC20A2 SLC25A1 SLC25A10 SLC25A11 SLC25A13 SLC25A15 SLC25A17 SLC25A19 SLC25A22 SLC25A24 SLC25A3 SLC25A4 SLC25A5 SLC25A6 SLC27A2 SLC35E1 SLC36A4 SLC38A1 SLC3A2 SLC7A5 SLIRP SLPI SLU7 SMAP1 SMNDC1 SMOC2 SNRNP27 SNRPD1 SNRPD2 SNRPD3 SNRPF SNU13 SNW1 SNX32 SORBS2 SPAG7 SPRYD4 SPTAN1 SPTB SPTBN1 SQOR SQSTM1 SRD5A3 SREK1 SREK1IP1 SRP14 SRPRB SRRM1 SRRM2 SRSF1 SRSF11 SRSF3 SRSF7 SSBP1 SSR3 SSR4 SSRP1 STARD7 STAT3 STEEP1 STT3A STT3B SUB1 SUPT16H TAF2 TAMM41 TARBP1 TARDBP TBX4 TBXA2R TCEAL4 TCOF1 TCP1 TDRD15 TECR TFAM TFB2M TGM1 TGM3 THEM6 THOC2 THOC3 THRAP3 TIMM29 TIMM50 TK1 TMA16 TMBIM6 TMEM177 TMEM258 TMEM259 TMEM33 TMPO TMT1A TMTC3 TMUB1 TMUB2 TNPO1 TOE1 TOP1 TOP2A TPX2 TRA2A TRA2B TRABD TRAF7 TRIM33 TRIM4 TRIP13 TRIP6 TSLIG3B TTK TUBA1B TUBA4A TUBB3 TUBB6 TUBB8 TUBGCP4 TUFM TXN TXNDC12 TXNDC5 U2AF1 U2AF2 U2SURP UBAC2 UBAP2L UBTF UBXN1 UCK2 UFD1 UHRF1 UNC45A USP3 UTP6 VCP VDAC1 VDAC2 VDAC3 VIM VKORC1 VPS37D VPS4A WBP11 WDR5B WDR77 XPO1 XPOT YBX1 YBX3 YIF1A YRDC YWHAQ YWHAZ ZC3HAV1L ZCCHC17 ZFP36L1 ZMAT2 ZNF207 ZNF593 ZNF706 ZYX
Column: mmc5.xlsx-Outliers_SignificanceB-Gene_names
Caption: Data S3, **S4**  Data S4. Proteomics MBRL-mNG Pull-Down, Related to Figure 4B

Paper: PMC7482433
